Source: Rummagene, which extracts columns of genes from supplementary tables. Genes are given as human symbols even where the study used another organism, and not in the table's order.

Genes (8): MMP3, TIMP1, MMP8, MMP2, TIMP3, MMP9, MMP7, TIMP4
Column: v1.xml-Table_3-Analyte_ng_mL

Paper: PMC3361732
